Source: Rummagene, which extracts columns of genes from supplementary tables. Genes are given as human symbols even where the study used another organism, and not in the table's order.

Genes (412): ABCB1 ABCC1 ABL1 ACTB AIFM1 AKT1 ANK1 ANPEP AP3M1 APAF1 APEX1 ARAF ARC ARHGAP5 ARNT ARPC3 ASB9 AURKA AURKB B2M BAD BAG1 BAG3 BAIAP2 BAK1 BAX BBC3 BCAR1 BCAS1 BCL2 BCL2L1 BCL2L11 BCLAF1 BCR BID BIRC2 BIRC3 BIRC5 BLNK BMI1 BMX BNIP2 BRAF BRCA1 BSG BTK BUB1B BUB3 CALB2 CALR CAMK4 CAMKK2 CASP14 CASP2 CASP3 CASP7 CASP8 CASP9 CAV1 CBL CBLB CCNA2 CCNB1 CCND1 CCND2 CCND3 CCNE1 CD14 CD2 CD22 CD247 CD33 CD34 CD38 CD3E CD4 CD40 CD44 CD46 CD48 CD5 CD69 CD70 CD72 CD74 CD8A CDC16 CDC20 CDC25A CDC25B CDC25C CDC27 CDC37 CDK1 CDK2 CDK4 CDK5 CDK6 CDK7 CDK8 CDKN1A CDKN1B CDKN2A CDKN2D CENPA CFL1 CHEK1 CHEK2 CKS1B CLU COPS5 CRK CRKL CSK CSNK1E CSNK2A1 CTBP1 CTBP2 CTNNB1 CTNND1 CTTN CYCS DAPK3 DAXX DFFA DFFB DGKI DGKQ DHODH DHRS7B DIABLO DLG1 DNAJA2 DNAJB1 DNM1 DNMT1 DNTT E2F1 E2F2 E2F4 E2F5 E2F6 EIF2AK2 EIF4G1 EIF5A EIF6 ELP1 ENG EP300 EPCAM ERBB2 ETS1 EXOC2 EXOC4 EZR FADD FANCD2 FAS FBXW7 FCN1 FLG FOS GAP43 GIMAP8 GIT1 GIT2 GMNN GOSR1 GPSM2 GRB2 GSK3B GTF2B H1-0 H2AC11 H2AX H3C1 HCK HCLS1 HDAC1 HDAC2 HIF1A HMOX1 HRAS HSP90AA1 HSPA1A HSPB2 HSPD1 HSPH1 ICAM1 IFIT3 IGBP1 IL2RG IL3RA IL6R IL6ST ILKAP ING1 INPP5D IRF1 IRF2 IRF3 IRS1 ITCH ITGA2B ITGA4 ITGA5 ITGA6 ITGB1 ITGB2 ITK IVL JAK1 JAK2 JAK3 JUN JUP KHDRBS1 KHDRBS3 KPNA2 KPNB1 LAMP1 LAT LAT2 LAX1 LCP2 LETM1 LIME1 LIMK1 LST1 LYN MAD1L1 MAD2L1 MAP2K1 MAP2K2 MAP2K5 MAP3K2 MAP3K3 MAP3K8 MAPK1 MAPK13 MAPK14 MAPK3 MAPK8 MAPK9 MAPRE1 MAPRE3 MAX MCM2 MCM4 MCM5 MCM6 MCM7 MDM2 MECP2 MEF2A MME MNAT1 MPO MRE11 MSH2 MSH6 MSN MT1A MTOR NCAM1 NCF1 NCF2 NCK1 NCOA3 NDC80 NEK2 NFATC1 NFATC2 NFKB1 NFKB2 NFKBIA NFKBIE NFYA NME1 NONO NR4A2 NUP62 NVL P3H4 PAG1 PARK7 PARP1 PAWR PAX5 PCNA PDPK1 PECAM1 PI4KB PIK3R1 PKN1 PKP1 PLCG1 PLGRKT PLK1 PLK3 PML PPP1R10 PPP1R12A PPP2CA PPP3CA PRKACA PRKAR1A PRKAR2A PRKAR2B PRKCA PRKCB PRKCD PRKCE PRKCI PRKCQ PRKCSH PRKD1 PRKDC PSMD10 PTEN PTGS1 PTK2 PTK2B PTPN1 PTPN11 PTPN6 PTPRC PTPRZ1 PXN RACK1 RAD1 RAD17 RAD23B RAD51 RAD54L RAF1 RALA RAN RAP1A RAP1GDS1 RAP2A RASA1 RASGRF1 RB1 RBBP8 RBL2 REL RELA RELB REPS1 RHOA RIPK1 RIPK2 RPS19BP1 RPS6KA1 RPS6KA3 RPS6KB1 SDE2 SELL SELP SERPINE1 SHC1 SIT1 SMAD2 SMAD4 SOD2 SOS1 SOX6 SPN SRC STAT1 STAT2 STAT3 STAT4 STAT5A STAT5B STAT6 STK24 STK26 SUMO1 SYK SYTL4 TERT TFDP1 TFRC TGFB1I1 TIAL1 TNFRSF10B TP53 TP63 TRADD TRAF1 TRAF2 TRAF3 TRAT1 TREML1 TRIP10 UBE2E1 UBE2I USP10 USP7 WEE1 XIAP XRCC5 XRCC6 YES1 YOD1 YWHAE ZAP70 ZDHHC13 ZFPL1 ZMAT3
Column: pone.0209271.s003.xlsx-keratinocytes_confl_den-Gene; pone.0209271.s003.xlsx-keratinocytes_confl_nat-Gene; pone.0209271.s003.xlsx-keratinocytes_non-confl_denat-Gene; pone.0209271.s003.xlsx-keratinocytes_non-confl_nat-Gene; pone.0209271.s003.xlsx-pbmc_native-Gene
Caption: and the studies are described in detail elsewhere [11]. Raw data is also provided (**S2 Table**)  Supporting data.The file contains all raw data, displayed in 5 tables according to cell type (keratinocytes, PBMC), cell culture state (confluent, non-confluent) and lysate condition (native, denatured). The tables provide information on validation status of the antibodies (validated, column B). The antibody targets are displayed according to their gene name (Gene, column C), in addition to the protein size (mass kDa, column D). The antibody number in our database is also indicated (antibody nbr, column E). The tables provide further information on the antibodies, such as name, type of immunoglobulin and position in the array (antibody, column F). Finally, raw data is displayed according to subcellular fraction and number of SEC fraction within each subcellular fraction (Dig_01-Dig_24, brij98_01-brij98_24, np40_01-np40_24, DDM_01-DDM_24, columns G-CX).(XLSX)  Click here for additional data file

Genes (224): ABCC1 ABL1 AIFM1 AKT1 ARAF ARNT AURKB B2M BAD BAG1 BAK1 BAX BBC3 BCAR1 BCL2 BCL2L1 BCR BID BSG BTK BUB1B CALB2 CALR CAMK4 CASP2 CASP3 CASP7 CASP8 CASP9 CBL CCNB1 CCND1 CCND2 CCND3 CD14 CD3E CD46 CD69 CDC20 CDC25C CDC37 CDK1 CDK2 CDK4 CDK5 CDK6 CDK7 CDKN1A CDKN1B CDKN2A CDKN2D CFL1 COPS5 CRK CRKL CSK CSNK1E CTBP1 CTBP2 CTNNB1 CTNND1 CTTN CYCS DAPK3 DFFA DFFB DGKQ DHRS7B DIABLO DNAJA2 DNAJB1 DNM1 E2F1 E2F2 E2F4 EIF2AK2 EIF5A EIF6 ELP1 EP300 ERBB2 EZR FADD FAS FOS GMNN GPSM2 GRB2 GSK3B H1-0 H2AX H3C1 HCK HRAS HSPB2 IGBP1 IL6ST ILKAP INPP5D IRF3 ITCH ITGA2B ITGA4 ITGA6 ITGB1 ITGB2 ITK IVL JAK1 JAK2 JUN JUP KPNA2 LAMP1 LAT LCP2 LETM1 LYN MAP2K1 MAP2K2 MAPK1 MAPK13 MAPK14 MAPK8 MAPK9 MNAT1 MPO MT1A MTOR NCF1 NCF2 NCOA3 NFATC1 NFATC2 NFKB1 NFKB2 NFKBIA NME1 NONO PARK7 PARP1 PCNA PDPK1 PECAM1 PI4KB PIK3R1 PKN1 PLCG1 PLK1 PPP1R10 PPP1R12A PPP2CA PPP3CA PRKACA PRKAR2A PRKAR2B PRKCA PRKCD PRKCE PRKCQ PRKCSH PRKD1 PTEN PTGS1 PTK2 PTK2B PTPN1 PTPN11 PTPN6 PTPRC PXN RAF1 RALA RAN RAP1A RAP1GDS1 RAP2A RASA1 REL RELA RELB RHOA RIPK1 RIPK2 RPS6KA1 RPS6KA3 RPS6KB1 SDE2 SELL SERPINE1 SHC1 SMAD2 SMAD4 SOS1 SPN SRC STAT1 STAT2 STAT3 STAT4 STAT5A STAT5B STAT6 STK24 STK26 SYK TFRC TGFB1I1 TNFRSF10B TP53 TRADD TRAF2 TRAF3 TRAT1 TREML1 TRIP10 UBE2E1 UBE2I XIAP XRCC6 YES1 YWHAE ZAP70 ZDHHC13
Column: pone.0209271.s002.xls-S1_Fig_antibody_targets-Gene; pone.0209271.s002.xls-All_Figs_antibody_targets-Gene
Caption: obtained by MAP, we used annotations on the subcellular localization from the Compartments database (**S1 Table**)  List of antibody targets.The first table (S1 Fig antibody targets) lists the antibody targets displayed in S1 Fig. The Uniprot Identification number is provided for further reference (Uniprot Id, column A). The antibody targets are displayed in alphabetical order according to their gene name (Gene, column B). Column C indicates antibody targets that are transmembrane or lipid anchored, while column D lists information about the main subcellular location of the targets from the Compartments database. The antibody number on our database (Ab number, column E), immunoglobulin type (Ig type, column F) and the figure number in S1 Fig where the antibody target appears (Fig 1–138, column G) are also listed. Note that several antibodies are listed several times. This is partly because some antibodies detected more than one target and also because several antibodies were immobilized to more than one microsphere subset. The use of the same antibody on different microspheres serves as an internal control of assay precision. The expected result is that these should always cluster as nearest neighbors. The table displays the main subcellular location obtained with MAP (MAP Main, column H) plus additional locations (MAP other, column I). Finally, the table indicates the subcellular location of the antibody targets in the MS datasets used as reference [11] (Dataset 1, 4, 5, 8, 10 and 11, columns J-O). The second table (All Figs antibody targets) lists the antibody targets displayed in all figures. Only antibodies that were validated in the present study are indicated, together with results and references used to assess specificity. The antibody targets are displayed in order of appearance in Figs 1–4, then in alphabetical order as displayed in S1 Fig (Gene, column B). Column C lists information about the main subcellular location of the targets from the Compartments database. The Uniprot Identification number is provided for further reference (Uniprot Id, column A) in addition to the protein size according to Uniprot (mass kDa, column D). The table displays the main subcellular location obtained with MAP (MAP Main, column F) plus additional locations (MAP other, column G), the figure number where the antibody target can be found (Figures, column H) and the line plot within the figure (line plot, column I). Next, the table indicates the subcellular location of the antibody targets in the MS datasets used as reference [11] (Dataset 1, 4, 5, 8, 10 and 11, columns J-O). Finally, the table includes the information on subcellular localization obtained from Uniprot (Uniprot, column P) and GO (G.O., column Q), and information on tissue specificity and protein subunit structure from Uniprot (Tissue specificity (Uniprot), column R and Subunit structure [CC], column S). The third table (Compartments database formatted) lists all the proteins in the Compartmen [...]

Paper: PMC6307719
